Paper: PMC3524239
Gene lists read by software from the paper's tables and supplementary files (Rummagene). Names were converted to human gene symbols, whatever the organism studied; row order is not kept.

Column: pone.0051578.s001.docx-0-Gene_Symbol
Caption: Detailed information (gene ID, subcellular localization, function) for each protein is given in the **Table S1**  Overview of the identified hits from the Y2H-screen with membrane-associated HIV-1 Nef. The table summarizes the characteristics of the identified positive interactors via DUALhunter system. Information is given for the complete protein name, synonyms, subcellular localization, main known function, tissue specify as well as its involvement in disease, if known. The information for each putative interaction partner of membrane-bound Nef was evaluated on the basis of the gene data bank (NCBI gene) and protein knowledgebase bank (UniProtKB) annotations.(DOCX)  Click here for additional data file
Genes (16): ATRAID, BCAP31, CD320, CHN1, CLDN10, CYB5B, GPM6A, GPM6B, HSPA9, ITGB1, OCIAD1, P4HTM, PEBP1, PMEPA1, TSPAN7, VSIG4
